Paper: PMC8661012
Gene lists read by software from the paper's tables and supplementary files (Rummagene). Names were converted to human gene symbols, whatever the organism studied; row order is not kept.

Column: fcvm-08-743075.nxml--Unnamed_1
Caption: those with weak instrument bias. All 5 of the previously reported variants were selected (**Table 4**)  List of SNPs with genome-wide significance using Taiwan Biobank dataDNM3HBS1LHMIPJAK2CABLES1FGF5MAST4CTC-535M15.2APHGAP42
Genes (7): DNM3, MAST4, MIPEP, CABLES1, HBS1L, JAK2, FGF5
